Paper: PMC7305299
Gene lists read by software from the paper's tables and supplementary files (Rummagene). Names were converted to human gene symbols, whatever the organism studied; row order is not kept.

Column: 41467_2020_16939_MOESM5_ESM.xlsx-Data_S1-Unnamed_1
Caption: of Lipofectamine 3000 (Invitrogen). For specific downregulation of endogenous proteins, cells were transfected with **1**  Supplementary Data 1
Genes (13): PRKDC, DCTN1, CTIF, UPF3B, SMG5, SMG7, UPF1, ATM, RBM8A, UPF2, SMG6, SMG1, PNRC2

Column: 41467_2020_16939_MOESM9_ESM.xlsx-Fig_2b-Unnamed_2; 41467_2020_16939_MOESM9_ESM.xlsx-Fig_2c-Unnamed_2
Genes (6): UPF1, SMG6, SMG5, DCTN1, PNRC2, SMG7

Column: 41467_2020_16939_MOESM9_ESM.xlsx-Supplementary_Fig_1b-Unnamed_1
Genes (5): RBM8A, EIF4A3, UPF2, UPF3B, UPF1

Column: 41467_2020_16939_MOESM9_ESM.xlsx-Supplementary_Fig_13b-Unnamed_1
Genes (6): PNRC2, UPF1, SMG6, SMG5, SMG7, UPF2
